Source: Rummagene, which extracts columns of genes from supplementary tables. Genes are given as human symbols even where the study used another organism, and not in the table's order.

Genes (7): DCPS, PPP1R16B, ADAM17, OR4C16, ATM, TET2, MPL
Column: 41588_2023_Article_1553.nxml--Gene
Caption: chrX mCAs, we implemented gene-centric aggregate rare variants tests for all variants with MAF <**1**  Associations between burden of rare variants and mCAsMPLDCPSADAM17PPP1R16BTET2OR4C16ATMAP003392.2

Paper: PMC10632132
